Paper: PMC10266700
Source: Rummagene, which extracts columns of genes from supplementary tables. Genes are given as human symbols even where the study used another organism, and not in the table's order.

Column: v1.xml-Table_1-Gene
Genes (9): CDKL5 CUX1 GABRB2 KCNT1 NEXMIF PHACTR1 SCN8A SMARCB1 TSC2
